Paper: PMC13518919
Gene lists read by software from the paper's tables and supplementary files (Rummagene). Names were converted to human gene symbols, whatever the organism studied; row order is not kept.

Column: 41698_2026_1537_MOESM1_ESM.pdf-0-Marker
Genes (15): ITGAE, PDCD1, CD19, THBD, CD44, PROM1, FCGR1A, CD4, FUT4, CD8A, PTPRC, ENTPD1, PDCD1LG2, CD274, FCGR3B
